Source: Rummagene, which extracts columns of genes from supplementary tables. Genes are given as human symbols even where the study used another organism, and not in the table's order.

Genes (305): CD2, ING3, SMAD6, DAB2IP, MRPL34, TEAD1, PAQR5, CAPNS1, GADD45GIP1, MMS22L, TECTA, UBE2R2, ADA, ST3GAL4, MAML2, ESRRB, PSG3, LY96, MAGEH1, PURA, TAP1, GCLM, C9, RDH14, ZFP1, RPS11, IRS2, ATF7IP2, PDE2A, ARHGEF18, CSTF2, SNX8, DNAJC3, HSD17B10, AKIRIN1, CDC25C, DGKE, ACAP1, LRATD2, SDC4, PDE4D, CD4, CD247, IFIT3, TPBG, NTN4, SAP30, SLC5A5, ADD1, TM7SF2, PTGFR, KIFC1, RNF39, CRIM1, ZSWIM6, RUNX2, ALOX5AP, FOXO4, HACL2, STX10, RBPJ, LYST, UNC119B, SPATC1, SPNS1, UCKL1, RRM1, EEF1G, IL21, SLC26A11, TCP11, CCN6, MRTFB, CREM, CBR1, RUBCNL, RAPSN, TOP2A, CHPF, NR2C2AP, C1orf54, ATP5IF1, ITGAL, LRFN3, CORO1B, CEACAM19, SCNN1G, MAPK8IP3, ITGB3, INPPL1, HNRNPK, AHCTF1, TCEA2, FZD10, CPNE2, DHX58, NME3, DEFB4A, RBM11, NPY2R, SLC26A2, COL5A1, RFC5, CXCR6, SLC4A9, CIMAP1B, EOMES, IGFLR1, GLCCI1, RPL13, TOX3, KCMF1, IFT80, GMPPB, ST6GALNAC4, LOX, COMMD8, ACRBP, USP10, DUSP3, MBOAT1, TIMM22, GPA33, CYP2C8, HOXB2, BHLHE40, PRDM1, FCMR, WNT3, S100A9, COL10A1, CBLC, UQCR10, FBXL17, CACNB2, PXMP2, MRTO4, DOCK7, GUCY1A1, SUPT20H, SRGN, CTSA, HLTF, TELO2, CDK6, CLIC1, F2RL1, SELENOI, PCMT1, SAMM50, HEMK2, OTULINL, ZFP14, ALKBH6, THEMIS, VHL, CRLF3, PRRG2, MS4A6A, PRR11, TFAM, MTHFSD, ZFP30, HAGH, RASSF5, OXSR1, RGP1, RYR3, MRPS2, TMEM86B, PRMT5, TMA7, SSPN, RHOB, KIF3B, TRMT10C, COX10, ATP1A2, MYCT1, AGPAT4, ZC3H11D, PLAGL1, LRFN5, MGAT4B, CPLX2, AARS2, VAMP3, ART4, MXD4, ATPSCKMT, RCN3, PGPEP1L, DUX1, SRRM1, ABCA3, RAB5A, ANXA4, ATP8A2, IFI35, TSC2, NEDD4L, XRRA1, GALNT10, PI4K2B, TMBIM6, PGAP1, EGR1, SGPP1, GCAT, DOCK5, COL6A3, PDLIM1, CYP24A1, GPATCH4, PABPC3, UBE2J1, BANK1, COL9A3, CTSH, KIAA0040, AREG, GIMAP8, ERLEC1, RGS16, CDKN2B, CDHR5, SMARCD1, HELZ2, PHIP, UROS, RIGI, SPIN1, ZBTB22, SH3PXD2A, DLK2, ADD3, KRT34, GPR15, DIXDC1, FHIP1A, CDCA7, GK, BACH2, TUBB2A, CCHCR1, CD68, JPT2, NELFE, KY, ADGRF5, RUFY2, CPEB4, MAK16, SLC25A28, BBX, ATXN2L, PLA2G7, CD48, GRAMD1A, VIM, IDI1, MUC20, ARHGEF16, UQCC1, RIPK4, DDIAS, UAP1, SIX4, THRB, ANTXR2, H2AC14, UBE2A, ZNF217, TRIM37, GDNF, HYCC1, ZBTB33, IKZF2, ISOC1, CCS, PARP2, GSS, CDK5RAP2, ACE, RNF144A, TNFSF4, UBE2D1, MSLN, HIP1, MAFA, POU6F1, BMAL1, RGL1, HMG20B, KRTAP3-1, MDC1, CDYL2, EGR3, KLK12, KLK8, HSBP1, GINS2, PQBP1, INPP5B, COMMD2
Column: 41467_2021_22975_MOESM7_ESM.xlsx-4_Genesets_used-Unnamed_101
Caption: the core eTreg cell genes, including BATF, CCND2, CCR8, TNFRSF18, and VDR, (Supplementary Data **4**)  Supplementary Data 4

Genes (316): RNF207, TDRD5, INPP5F, GGCX, GPR137B, KMT5A, CLDN25, NCAPG2, SORCS2, ATP9B, CACTIN, TMEM71, ATF3, CACNA1S, CDC34, KIF4A, BAG5, CUZD1, DAPK2, HMGCS1, MAP3K8, MAP3K13, ILF3, CHML, TNFAIP3, CCDC57, MOSMO, LIMK2, KIF2C, DOT1L, ACP5, SAP30BP, ISOC1, SUPT3H, TRIM22, VAMP3, NLRC5, UBE2E2, PLCB4, GLB1, PNKP, IDNK, TNP2, PIM3, MFHAS1, TMEM176A, HMOX1, AFG2B, CIP2A, EZR, COL6A6, HIP1, MTMR11, MELK, TAPBP, ZFP36L1, IL4, PSMB9, MIF4GD, CDK5RAP2, EIF1, FCHO1, IER3, DSG1, HLA-A, FAM178B, GABARAPL1, PLEKHO1, MIS18BP1, SEMA4G, PTAFR, FXN, PEX19, BEX1, BMAL2, MMEL1, RPS16, CCKBR, CD48, THBS2, KMO, FCGR2C, HRAS, PPFIBP1, RNPEPL1, TDRD7, CELF6, CDKL2, SGK1, RDX, CRIP1, CCND2, KIAA0319, DCAF7, ARL6, MASTL, SPMAP1, DCAKD, NIBAN2, BRINP3, SLC17A3, CAMK2D, CCDC198, ZNF827, PSAP, DAND5, CCDC169, RRP15, ERRFI1, MKRN3, TTC27, FGL2, SH3BGRL3, TAF8, ADAMTS2, ATF7IP, ERGIC1, RPL13A, POT1, EPSTI1, NCOA7, C1orf162, ATP11C, PURA, AMFR, NEDD9, ZNF638, PUM2, LARS1, YPEL1, CBR1, ARHGAP29, CAMSAP2, ITM2A, NAMPT, SPATA22, CSNK1G2, PAK1, PPM1H, ARHGAP35, SH2D4A, SLC17A9, CENPS, CDK1, IER5L, RBMS3, DMXL2, DLGAP3, PSMG1, SAMHD1, SH3GLB1, SDC1, SUPT16H, PSMD11, SOHLH2, DHX32, L1CAM, RGS16, NCOR1, LGMN, RPL10, TYROBP, CYP2S1, PADI3, ULBP2, CXCL12, ACADL, KCNK12, IL12RB2, ATP1B2, MRPS18C, SNED1, KAT2B, DNAH14, ITCH, FILIP1L, RAPGEF4, PIGQ, HIF1A, MRFAP1L1, SLC43A3, SYCE1L, TMEM107, SQOR, MREG, NCK2, PPEF2, NISCH, RGMB, EGR2, PLEKHA8, CEP85L, TTC39C, GPM6B, NEURL1B, TREML2, DLX2, SARDH, ZNFX1, NOD1, STK32A, PRDM2, SND1, DIS3L, EDA2R, CASS4, CCR6, CHRNA2, GCA, FLG, FRY, PIEZO1, TCN2, SRSF5, HIVEP3, ASAH1, DAZAP1, CCDC88C, MAP3K9, ACAA2, LRATD1, TBC1D20, IFI27, MVP, CPM, MYB, ICA1, ATXN7L1, STC1, POLL, PMM2, CD300LF, GALK2, LCORL, TBX21, SLC6A7, KRTAP8-1, PLXNB2, CNR2, LPP, IFRD1, HPGDS, LYSMD2, IL2RA, ACSF2, ITK, TIPE3, CCL3, GPRASP1, GLIS1, ZNF426, CLGN, ARL6IP1, GLCE, MZB1, KIF15, DTD1, GIPR, RBM38, EVI2B, UQCRC1, UBE2B, DIDO1, EMB, FBXO38, SLC8A1, EEF2K, PUS7, SMPDL3A, CYB561, SEC22A, USP28, STOML2, FES, STARD4, PPFIBP2, MAP3K1, CD200R1, TMEM202, PASK, COPS5, ZEB1, HOPX, RPS17, EXOSC2, ZNF516, ODC1, KIRREL1, ASTN1, ADAMTS15, PANK2, ATF6, YBX2, MED20, RNFT2, MSX2, EFCAB13, SMYD1, SLC25A11, PTTG1, FGF9, ACER3, LIN7C, RAB36, CAPN5, PROS1, ZNF280C, SOX5, SIX5, CENPE, GSTM5, ASXL2, MGRN1, CXCR6, GZMA, FOXK1
Column: 41467_2021_22975_MOESM7_ESM.xlsx-4_Genesets_used-Unnamed_102
Caption: the core eTreg cell genes, including BATF, CCND2, CCR8, TNFRSF18, and VDR, (Supplementary Data **4**)  Supplementary Data 4

Genes (310): PDCD1, MOSPD2, TMEM160, GRAMD2B, ITPR2, TMEM63A, TGDS, TMEM98, SLC25A13, EPAS1, TCEA3, INPP1, LAPTM4B, CASP3, ANTKMT, NEDD4L, PRKD2, ACACA, TBC1D30, WIPI2, XIRP1, IL7R, GRP, STOML2, MCTP1, FAT3, F13A1, DTD2, UPF3B, CES1, ICAM1, COX10, DNASE1L2, MADCAM1, CYTH4, SDHD, CRISPLD1, WDR36, RPL14, B3GALT5, BCL2A1, GSR, CMTM3, SEMA7A, MANBA, TMEM229B, FICD, LUC7L, TMEM214, MRI1, CREBBP, CCL22, ATG12, IRGM, NEBL, PEDS1, PARD6B, ZFP14, LYPD6B, GPNMB, GLS2, CD96, ACOT11, REEP5, ITGA6, SPC24, CRABP1, NR1H2, NECAP2, RAB3B, CENPF, MX2, ACRV1, PFKM, STK32A, CXCR6, RBBP5, GALNS, NATD1, AGRN, SLAIN2, SYNGR2, AVPR1A, CDKN2B, ZNF418, LRP11, RPA1, LITAF, TRAF1, SLC22A5, ARFGEF2, CLSPN, RALGDS, ADAM28, CCS, SH2D2A, DAP, S100A13, DMAC2L, SPAG9, BRMS1L, ORAI1, ARAP3, GRB7, ABCB10, ZNF823, IRF2BP1, FKBP2, UBE2S, CRTAM, ERMP1, RCAN1, CMKLR1, GJB6, RFC1, SPATA24, ANTXR2, MED28, ATP1B2, THBD, ALDH3A2, DCLRE1A, SPAG1, SLC2A6, TRNT1, ZWILCH, OR51B2, SAA1, MXD1, RAPH1, TP53BP2, CHRNA4, MAP1LC3A, ATF3, ANKAR, EME1, ARL13A, TEX15, HPX, CCDC62, MAPK14, LYST, DENND4C, BEX3, MFGE8, FMN2, MAML1, ASNS, TNIP3, NCF4, CDS1, FAM47E, ATP8A1, ARL6, SHOX2, PHACTR4, CNIH3, CLDN5, ISL2, POR, LEF1, MRPS21, DOCK5, DGCR8, EGR1, SAMHD1, LRRC26, MARCHF5, STK25, TSEN2, BAX, ATXN1, MGME1, AGFG1, HEPACAM2, DSC1, CACNA1D, SRI, TNFSF13, JCHAIN, METTL9, APOBEC3B, QTRT1, POU4F1, BHLHE23, ADPRM, SNAP91, AICDA, TGFB2, THOP1, RAP1GDS1, MRPL52, FCGRT, NFATC1, SANBR, TICRR, ATP5MC2, RAPGEF6, GNAQ, YPEL2, PIMREG, ARHGEF18, IGFBP7, MRPL58, MOAP1, PPARG, MICAL2, SLC43A2, LIMD2, DCAF6, RNF31, NDRG2, TMEM163, DCLK2, DNAJC3, ARL3, AIF1, LAP3, MAP7, TASOR2, IL18R1, GPAM, SATB1, YPEL3, ANAPC13, TSPOAP1, CXCL10, AGER, RAP1A, SLC5A6, OPLAH, ARRB1, PRMT5, COL7A1, NEFH, NETO1, GATD3, CRBN, PML, AASDHPPT, SLC6A13, IRF2, CCDC97, AGO1, SPATA22, MYOZ2, AQP6, NDRG4, F2RL1, MX1, SURF6, PTBP3, KLHL1, NDFIP1, RNF19B, PCIF1, DUSP22, IRF5, ELF3, SUCLG2, RAPGEF5, SC5D, EXOSC9, C1orf174, FTL, TTYH2, BTN3A1, SLC6A19, ERVV-1, FPR1, CDHR3, MAP1B, TBX6, DIXDC1, CXCR3, SLC50A1, RNF43, GALNT12, SGCB, PBOV1, CNTD1, UCHL3, HBD, MOB1B, P2RY10, SNX2, ZNF354A, PIK3AP1, RAB3D, TRIP13, FCGR2B, MIS18A, GLCCI1, MLF2, MAPRE2, HM13, TREML2, CHML, COQ4, TWSG1, TEDC1, FADS1, RAD51B, RPL39L, ERCC8, THBS1, RRAS2, COPG2, KRT5, MCOLN2
Column: 41467_2021_22975_MOESM7_ESM.xlsx-4_Genesets_used-Unnamed_103
Caption: the core eTreg cell genes, including BATF, CCND2, CCR8, TNFRSF18, and VDR, (Supplementary Data **4**)  Supplementary Data 4

Genes (309): GOLGA1, IL7, MBD1, STXBP4, CDCA8, BBOF1, CARD6, CEMIP, NCBP2AS2, GPCPD1, B3GALT5, SH3PXD2B, SLC41A1, SMC5, GK, AXL, EHBP1L1, ETS2, LRRC8A, MCM3, NHERF4, RPL26L1, ZNFX1, ZBTB48, SATB1, WASHC3, OTOS, SNAI2, SSBP4, RPL15, OOEP, CCDC59, TNFSF4, PBX2, GMPPA, CELA3B, H1-0, DSE, COX7A1, PPIL1, PSTK, AKT3, IFIT1, FBXO9, BCCIP, ZNF236, ERI1, IL18RAP, ECM1, BCOR, PTPRS, MCM5, SEPTIN2, EPB41L4A, FANCL, NUSAP1, SELPLG, PHYHIP, NOSTRIN, PISD, REXO2, TCF25, PPP1R3G, IL9R, C1QC, POLE3, HEPH, MYADM, GAR1, ZNF667, FES, UST, TMT1A, HERC4, TOX4, IKZF1, GABRA4, CBLL1, SEMA4A, CLASRP, LRRTM2, LGALS3, CHRNG, FBXO34, MYOF, TGIF2LY, MOB1A, LSS, MARCO, GLRX, INPP4A, CHST2, MAPK11, KCTD12, WHR1, LCE3B, GPRIN3, PRR5, LYST, PPM1D, SESN3, CYB5B, ANP32A, DSTN, CEACAM19, APOC1, GPR146, FUNDC1, PLPP1, GPR155, MIGA1, USP3, TAOK1, CD200, WDR27, TLR8, CPEB1, NCKAP5, MRPL45, DBNDD2, MCM2, TACC3, CATSPER1, TNFSF9, SLC2A6, ZBTB40, KLHDC2, CNOT7, MS4A4A, LRRC14, UBFD1, NIPSNAP3A, SP3, FBXL17, KHDRBS3, ALPI, GCNT1, CRK, CAPN2, IGF2R, NFATC1, DLGAP5, METTL9, IFI6, LSM1, METTL1, STAG1, F2RL1, MRPS6, CGGBP1, ITGB3, BTG2, TOMM40, VIP, GLDC, BATF, AMOTL1, MED15, NIT2, SH3GL1, CENPA, ARF4, METTL13, ALG3, DNHD1, SLC30A3, FHIT, CXCL1, GRM8, ARHGAP8, PLCXD2, SERHL2, JPT1, ADARB2, LRRFIP2, GCH1, KRT222, PLD1, ZFP42, C6orf118, CETN2, NAB1, USP7, DAPK1, PPP3CA, SMAD3, TOB2, NSFL1C, OVGP1, TRIM34, ST3GAL6, HDAC2, N4BP1, TGM1, KIF1B, SMAD7, ALDH1A3, TBX3, TTC9C, DHRS12, ABTB2, SECTM1, CST11, ESRRA, GRIN3A, ADSL, ATF7IP2, PARP1, AZIN1, CPXM2, MYO5C, PSMA2, PDE2A, KLHL17, TSNAXIP1, ABCG1, ITGAE, PTK2B, STOML2, SOX8, WDR13, WDR35, TBC1D5, SH3BP1, RAB37, CASP1, PRNP, STARD4, EML5, ECM2, CCNF, IFI35, HGS, CASP8, ZNF496, PSMD1, SLC12A7, ARID1B, SLC6A5, PLAAT3, IL1R1, SLC14A1, STIM1, SPATA31F3, MTMR1, FOXO1, AMOTL2, ANO10, MVB12B, PHLPP1, CMTM7, CPD, FPR1, DMXL2, SHC1, AKR1C2, VPS37B, FOSL2, RRAS2, SYCP3, IFITM2, CEACAM1, TCHH, PTTG1, ITGA4, ZBTB11, RASD1, CRY1, COCH, MYADML2, MYH10, ADA, SPATA2, MTERF2, IRAK2, UBXN6, ALDOC, SEMA3C, SCAMP2, HS3ST1, ZNF740, DUS4L, KDM7A, CDCA2, CD83, PSMD8, RAD23A, CLC, ARHGAP19, PXYLP1, IMPA2, INMT, PDCD7, SNPH, IFNG, TOP1, CAVIN1, PDE10A, DCTN4, ERBB2, SMOC1, APOO, GRB10, MRPL14, MAZ, COPG1, NT5E, TIPE2, SLC7A11
Column: 41467_2021_22975_MOESM7_ESM.xlsx-4_Genesets_used-Unnamed_104
Caption: the core eTreg cell genes, including BATF, CCND2, CCR8, TNFRSF18, and VDR, (Supplementary Data **4**)  Supplementary Data 4

Genes (312): HEXA, MID1IP1, POLD4, NES, SLC25A51, MAT2A, PLP2, TFF2, CENPN, ELAVL4, ZNF169, LCMT2, ATP6V0E1, ARHGEF2, ADAMTS1, STT3B, GNB2, BORCS6, IL1R2, FANCD2, HSD17B3, CDC50B, LAT, PTPN6, ACER2, RASSF9, SOWAHC, CPNE3, DDOST, DDX50, ADAMTSL1, LCN8, PEX26, RETREG1, TFCP2, SLC46A3, ABLIM1, EPC2, WNT8A, TENT5C, MTF2, NOCT, HIF1A, HNRNPK, CGNL1, CITED4, TPST2, CD74, DYNLL1, MTSS1, IL1RN, RAB11FIP2, XIRP1, SLC22A2, COX10, LRIT1, CPT2, GGH, FASTKD5, SLAIN2, CCND1, TRIM61, MARCKSL1, EMP1, MXD4, IRS1, PNPLA4, INPP5F, AREG, CNIH4, KANK2, PTPN9, GYS2, PLLP, SOS1, EPS8L2, PCDHGB4, FBXO31, CASP1, CD48, SAMSN1, NSFL1C, RBL2, SOX12, POMP, ELMO3, PIK3R1, USP36, MOV10, SOX9, COQ4, USP48, KIF23, GPRASP2, CECR2, ARID4A, ZNRF1, RPAP3, DHRS7B, INPP5K, CHRNA6, ATP5MC3, RPS8, PDP1, PNP, PBK, RGP1, PLXNB2, PLS3, CD300A, TNFSF14, POLE2, NPC2, LRP10, SEMA7A, C9orf85, PGM2, TPST1, UBE2S, COL10A1, CXCR4, ACSM5, SMC5, AKAP12, LBR, ABTB3, MGLL, MS4A7, KLHL4, OFD1, C15orf40, ARPC2, THBD, KANSL2, CNOT9, HYAL3, MEGF9, RPL17-C18orf32, CFAP410, APPL2, TTPAL, MORC3, TUBB4B, PIP5K1C, GLCE, ATMIN, SHBG, ACD, PDE2A, GSN, SGTB, UQCRC1, DOCK1, BEND4, NDRG2, ZDHHC7, OSTF1, SEMA5A, CTSW, SLC25A28, TBC1D4, FERMT1, DDX60, GARNL3, APIP, CDCA2, LRRC71, MLXIP, IL1A, CD47, VPS37B, KSR1, ATAD5, URGCP, DCLRE1A, MYCBP, LPCAT4, PDE3B, LENG9, DNAJB14, SLFNL1, HADH, PRPF31, CXCL12, PLAUR, CMYA5, URM1, LRP1, MRPS11, BHLHE40, SH2B3, ISY1, HCK, LEF1, FHDC1, DCAF12, RIN1, SPHK2, IRF7, LNPEP, NSD1, METTL15, DGAT1, NCAPH2, TM7SF2, CTCF, GPR83, COLQ, PIM2, NR4A2, TRANK1, HS6ST1, CXCL3, DSP, SV2B, MFHAS1, LIME1, PRRC2B, COX4I2, SCN7A, CFAP65, MFNG, RAPSN, SLC35F3, ST8SIA1, MATK, MEF2D, AKAP19, SNED1, IRF8, RBM22, CYB5R4, SETD4, NOP14, COL12A1, CAD, TSPAN31, POLR1H, COL1A1, DGAT2, COX7A1, PGAM1, EPHX1, ABCG2, PRKAR1B, DHRS1, GRAMD2B, POLM, SYNGR2, IARS1, INPP5D, B4GALNT1, PFDN5, TNK1, TMEM45B, NDUFA7, SDCBP2, CALML4, CYLC1, STARD3, EHD3, COBLL1, CORO1C, CLK4, MXD1, C2orf69, NFKBIE, GLRX, SECISBP2L, MINPP1, ASB3, ALDH1L2, IQSEC1, SESTD1, NAALADL2, SLC48A1, CHAD, TRMT61B, BTG1, YBX3, RUFY2, LRP4, BMX, TUBA8, RAB30, PTCRA, TG, MMP14, POLB, ZDHHC2, TFPI, RPS6KA5, ZNF639, ETFA, LRP5, PTCD3, PDLIM1, GTPBP1, DYNC1LI1, WDR43, RBM15B, TNFRSF4, PIK3C2A, APOC4, NDFIP2, PIWIL2, MINDY2, CD274, CD22, SCML1, PRKAB1, DAG1
Column: 41467_2021_22975_MOESM7_ESM.xlsx-4_Genesets_used-Unnamed_105
Caption: the core eTreg cell genes, including BATF, CCND2, CCR8, TNFRSF18, and VDR, (Supplementary Data **4**)  Supplementary Data 4

Genes (312): MVK, PPM1D, DLC1, IMPDH1, KCND3, GSTT1, TIGIT, DTL, STAT2, PPP1R3E, CEP85, N4BP2, TNFSF11, SLC29A4, INO80D, CPAP, SCAI, MANBA, KLHL3, TFRC, TAX1BP1, RASSF7, DNAI4, ID3, DAPL1, FNTA, ALOXE3, EMB, CACNA1I, ADPGK, FBLN5, PTPRS, CORO1A, NOP16, CD80, TAFA3, FCGRT, KLRB1, CTSV, MEGF9, CD72, UBXN2A, PDK1, SMIM12, FBXO9, ZP3, PRR32, DNAJC2, LACTBL1, MARCKSL1, HR, BMAL1, CD40LG, GCLC, LAMP3, ZNF808, HUWE1, PHYHD1, CMTM6, CHMP4B, CBX7, GRHL1, LTA, EML4, CEP68, C3orf70, COL1A1, IL18R1, CDC42BPG, STK40, SLC71A1, COXFA4L2, BMERB1, PLAAT3, CAT, KRIT1, DOT1L, AGBL5, IFT56, CEP164, CCNE1, SF3B5, TMEM169, UPP2, NUAK2, TGFBR2, PHGDH, UCK2, RFLNB, RANBP1, RPL18, CRELD2, IFT22, GPC1, GLMN, GPR6, ARAF, GPR171, SOX11, SUPT4H1, SLC25A5, PRKCI, PUM3, KLHDC2, GNS, TCN2, CENPQ, GOSR2, TNFRSF21, SKI, HMGN3, FIZ1, FHIP1A, CDS2, PPP1R37, TFPI, APPL2, CPT1A, YLPM1, NEBL, LONRF1, MKNK2, SPSB3, SOCS6, ACTR10, CDH17, ZC2HC1A, ELAVL1, MCM3, SERPINE1, CEACAM21, RNFT2, ASF1B, HINT1, PBX3, DPP4, MRPL48, IGFBP6, SETD1A, CXXC5, SLCO3A1, SDC4, COMMD5, CHRNA2, SH3BGRL, GPLD1, NF2, PTGR1, ERI1, EIF5A, SLC27A2, C22orf39, EXTL3, CHAF1A, ETNK1, SLC9A8, NEMP1, LRRC3B, ASAH1, GLRX, PAQR7, LIPT1, TRAF3IP2, CR2, PUSL1, DENND2B, JADE2, SEC14L1, CD248, CNTROB, RIPK1, IRF9, NENF, GALM, CD99, ATRX, POFUT4, HYCC1, C1orf21, CHCHD7, SULF1, STAT3, SAMSN1, TEX55, RASAL3, CALCB, MAPKAPK3, GABPA, ARMCX3, VCL, MCU, VPS8, KSR1, NCCRP1, NEIL1, MAPK8IP1, CIITA, SIPA1L1, MFSD11, ADGRE1, SPAG6, NCMAP, TMEM42, ZNF518B, TRAM2, CTTN, RXYLT1, CRYM, DSCC1, GDI2, PLXND1, TADA1, SMPD3, NFE2, GPAT3, STAT1, PTK7, CENATAC, C1orf198, GDA, PIF1, NTM, CSF2RA, NUF2, ZFP36, GRAMD2B, ARB2A, THOP1, IFT88, UBL3, HSP90B1, CCDC150, PFKFB1, EPHB6, ZNF613, TTC39B, MMP12, CCR8, ATP6V0A2, REG4, CLIP1, ARNT2, SLC25A3, CYBA, SF3A2, FAM229B, SLC2A3, CPLX2, HLF, ETS2, STAT6, SNAP91, PSMD2, RDH12, RIC8B, ARL5B, KIF1A, WBP4, PRPSAP2, CBX2, CLTCL1, SYNJ2, GNG4, BEND7, SMOX, KLHL29, ATPSCKMT, GIMAP1, FBXO33, FAR2, VPS9D1, XBP1, DCP2, TLCD3A, DDI2, INPP1, ARHGEF17, UPK1B, MRPS6, SECTM1, DNAJC5G, TMEM86B, TAF9, CARD6, NUDT16L1, DDOST, LPXN, PCYOX1, ITPRIPL1, EMC1, RRAGD, CREB1, CDK18, PGRMC2, NTNG1, VPS41, TSEN15, ARF4, VTI1A, DFFA, UFC1, CSRP2, NLRP6, ISX, ZNF570, CT45A5, SOS1, WDFY1, SHLD1, LGALS8, WDR77, TBC1D10A
Column: 41467_2021_22975_MOESM7_ESM.xlsx-4_Genesets_used-Unnamed_106
Caption: the core eTreg cell genes, including BATF, CCND2, CCR8, TNFRSF18, and VDR, (Supplementary Data **4**)  Supplementary Data 4

Genes (310): CES1, SLC4A1AP, COL4A2, SARNP, DUSP7, PIGY, CPE, VWCE, WASHC2A, CDCA5, FAM163B, HS6ST2, PLEKHG3, SPEN, CCDC47, MMRN1, KCTD2, BMAL1, PTPN11, DNMT3L, REC8, IGSF3, SYT4, STRADB, AIF1, MFGE8, ICOS, INS, ERI2, LRRC1, OCIAD2, CD40LG, PLCXD3, ZNF655, KCNK6, GALNS, ZBTB44, CDH1, THRA, NFYB, HUS1, ZNF81, GLCCI1, FNDC7, PHLDA1, CCDC107, PTGFRN, PTGS2, CXCR3, KIF4A, TRIM13, LGALS3, FOXO3, SLC24A5, DCLK1, CDC42EP1, FUT8, KRTCAP2, LY6D, HMGN2, CCDC28A, ALDH3B1, AOAH, SELP, KCNF1, KCNMB3, NTMT2, ASH2L, MAP4, ZNF804A, SWAP70, IFIT1B, TAF1A, GOLGA3, OR4E2, UIMC1, MUC19, TRAIP, ELK4, CDC20, SLC14A1, ZNF180, RPF2, SERPINB6, SLC25A45, SPAG17, TRAFD1, CCND2, PITPNM1, MAPK11, PRPS2, WNT10B, APOL6, B9D1, IRF4, RASSF6, SEBOX, IL13, ETF1, ACAT1, GCH1, ADI1, KCNJ9, SFMBT2, SALL2, ANKHD1, ACD, ICA1, CTSW, ETS2, PTGER4, NFKB1, TLR1, TRA2B, COMMD4, RSPH3, DUSP5, BCL9L, STN1, TSR3, RPRD1A, PLXNA2, PLP2, TNFRSF8, ITIH5, OXCT2, TLE2, SNX3, VCPIP1, MITD1, RCN1, SH3BGRL2, C1S, RFXAP, PARK7, SNX5, NHERF1, TMEM87A, NAGS, SCRN2, CERS6, RAC1, USP46, CHKA, LACTB, CRBN, DPH5, TMEM65, GSTCD, DUSP1, WNT5B, ZC3H8, LRRC39, PRPF6, MAGEB2, CKB, TBX1, IL10, NIN, CCR7, TMEM117, SLC30A9, TIFA, EHD4, HFE, GNA12, LFNG, TCP11L1, RBP1, MAGEB3, IFNG, RRAS, PSME2, ABHD4, ELMO3, ASAP2, CERS2, SAT1, CCT3, TNFAIP2, ALOX15B, USF2, TNFRSF1B, GEM, PLAAT4, GALNT12, SLC7A5, RASGRP2, CPNE4, HNRNPA1, FANCE, JDP2, KIF15, SORL1, PAX3, KLHL14, ITIH1, RPL18A, SPATS2L, ZNF782, TRIR, SCYL3, BACH2, ZBTB20, KITLG, MTMR1, OXSR1, RNF183, EPCAM, CLU, CD81, ATP6V1E2, PIK3R3, RGS1, CSF1, MXD4, PCCA, ADCYAP1, SLC31A1, STK38, EME1, DCUN1D5, SPG21, ZFTA, MGAM, DPP10, ST3GAL6, SZT2, SDAD1, RAF1, TTLL9, TOR3A, CALCRL, GUCD1, PSAP, WDFY2, OPN1SW, UGCG, C19orf12, NOLC1, RNF220, SEZ6L, CAVIN3, HOXB5, FRY, LCLAT1, SARAF, KCNA4, HSPA5, EEF1E1, CD38, TGFBR1, TBC1D12, PIK3CG, RCOR1, SRRM3, FOXP3, FUBP1, DBF4, NADSYN1, TET1, SLC9A5, EMILIN2, JCHAIN, PRSS23, MTERF4, CHCHD1, PAIP2, PDLIM5, ARPC1A, TACR1, FBXL3, TAS2R9, CREBBP, FNTB, SFTPC, MAX, PLAUR, PXK, FAM13B, IFT20, TCEAL8, PYGL, NSUN5, SLC2A2, TMEM18, NQO1, RAPSN, MDC1, CISD1, UTP25, HSPE1, AURKA, SMG5, TRAPPC1, MTREX, DIAPH2, TERT, TJP2, ZNF282, CTCF, EIF5, SPSB3, BARD1, GNG8, DUSP9, HTR1F, TMEM168, PPAT, AEN
Column: 41467_2021_22975_MOESM7_ESM.xlsx-4_Genesets_used-Unnamed_107
Caption: the core eTreg cell genes, including BATF, CCND2, CCR8, TNFRSF18, and VDR, (Supplementary Data **4**)  Supplementary Data 4

Genes (313): SFT2D2, FNDC11, CHD9, ARHGAP19, RGS11, FAM221B, ELOVL1, GLTP, VPS26C, ETAA1, NHLRC1, CDC42SE2, RASSF6, HLA-E, CHIT1, BAG2, INO80, ATP6V1D, DUSP1, FAM8A1, B2M, PDZK1IP1, RINT1, UBE2L6, SRRD, PLPP1, PENK, RPA1, CINP, KHNYN, CYTIP, CD200R1, CHMP1B, KIAA0408, RPL19, DORIP1, EREG, FAS, PRMT1, NUDT4, RPL31, NGRN, CBX7, AURKA, TSPYL2, INIP, USE1, MOK, CDK12, TOP1MT, PEAK1, COLGALT1, DUSP5, PGK1, ARID5B, OLFML3, TRIM13, ZBED5, ZDHHC15, SLC31A1, SEMA4A, DNAAF6, NFYC, HIPK2, ENPP1, MTSS1, REC8, SNX12, INSM1, TOX, NT5DC3, FAM133B, CA13, TBCCD1, NT5C3B, UTP4, IKZF2, CCZ1, EXOC4, CCDC167, HTR2A, SLC67A1, ZSWIM4, RAP2A, ORMDL2, GLDC, NCF1, EPS15, PTCD2, EXO1, CETN3, TULP4, NCALD, SCAF8, EFHD1, ZNF474, SRD5A2, PIK3IP1, RNF207, REM2, SCGB1A1, GRSF1, INPP4B, CHCHD10, CSRP2, MTAP, SCMH1, DVL3, CORO2B, SMAGP, ABHD11, ODC1, ZNF264, TMEM139, PFN1, CHL1, ZNF703, YIPF3, TXNRD2, PPP3CC, COPS7A, RNF166, ADAP1, DPP6, NAV2, ITGB3BP, UXS1, ANKRD13D, SEPTIN6, TTC13, TAS2R10, PHC3, RAP1GAP2, FASTKD1, FOXS1, IL10RB, IL17RA, SLBP, POC5, PILRB, PTS, GDE1, ZBTB7A, KCNMB1, ITGB2, MTMR2, LUZP1, MYO3A, MAP3K8, TXNDC17, RFTN1, HELLS, TLR7, CRTAM, NSMCE4A, ZNF281, NPAS4, BTN3A1, HELZ, CES4A, EMP3, SMC3, H2BC18, OTUB2, TMIE, SLC6A7, PPME1, CCDC15, GNRH1, NT5DC1, RBMX, ZCRB1, SOAT2, DIRAS1, BLMH, FUCA2, NF2, MNT, TRAF3IP3, MEF2D, MYCBP2, TMEM71, GEMIN6, NRIP3, CNTLN, LRATD1, NOBOX, PPIE, XRCC3, CABLES1, THOC1, CNTNAP1, SSTR4, SAMHD1, CEP72, LANCL2, PLA2G1B, RGS16, PRKX, IKZF1, NOC3L, AP3B1, MUC20, KLF3, CD27, CR1L, GFRA4, NAXE, LY96, SPATA13, MCRIP2, RWDD3, DNTT, DGAT2, MYB, MAP9, NDST1, KLRG1, PKM, CD9, ARID1A, RREB1, LPIN2, EXT1, SOX2, SMAP2, MGAT5, HRH2, CMTM5, EPAS1, OIP5, KRT40, NOPCHAP1, SLC30A4, SLCO5A1, RP9, CNOT8, PTGDR2, UROD, TRIM37, GRN, SCAF11, CD8B, NR4A1, CREB3L4, SNTB1, CENPT, EZH2, NUDT7, MDM2, ISL1, SRL, PLAC8, PDCD5, EIF1AD, FYCO1, CR2, RAD17, ZC3H12C, TRIM8, TMEM140, STAT2, RARG, PCSK1N, GCNT2, TANGO6, CDC42BPA, TUBA3C, OS9, LARS2, PA2G4, CCR6, GPR37L1, CHP2, MMP14, RPLP0, CCDC146, MRPS22, CLK4, IMMP2L, SYN2, NFIL3, IL33, DNAAF2, PIGK, TBC1D9, ZFR2, LGALS7, TXNDC16, TAX1BP1, MICU2, SIAH1, FOSB, FCGR3A, CAVIN3, RAB43, NEDD8, RAMP1, ATG16L2, AREG, FBXO5, HEXD, PODNL1, TUBA8, SATB1, HSPB1, HMGB3, ERRFI1, NFKBIZ, FBXO22, ARL6, PHYHD1, HCLS1
Column: 41467_2021_22975_MOESM7_ESM.xlsx-4_Genesets_used-Unnamed_108
Caption: the core eTreg cell genes, including BATF, CCND2, CCR8, TNFRSF18, and VDR, (Supplementary Data **4**)  Supplementary Data 4

Genes (315): ZMYM1, CDC45, MRPS25, HSH2D, MRE11, SNU13, SEPHS2, RNF170, GPR176, PRKAG2, CCR6, CAMK2D, SAMD10, KCNK1, RIPOR2, H1-7, GTPBP4, NUPR1, MED17, ZNF165, NOP56, RAP1GAP2, PLEKHH3, ITGB3, MAGI2, CSNK1D, ATG2A, QTMAN, NCCRP1, ACVRL1, SLC7A10, SRP68, THEMIS, ISY1, SPSB3, AKAP12, SPDYA, SLC2A8, IMPDH1, DGAT1, BTG3, GSTK1, PBK, SLC16A4, PLD6, LRRK1, CDK14, CAPNS1, ROGDI, RHBDF2, CCNC, MALL, TCEAL1, DPYD, NAT14, SUSD4, TRIM5, METAP1, SC5D, SERPINC1, KCNS2, CD2, MADCAM1, LPAR6, IRS2, PPP2R5B, ZNF474, IFI35, TAAR1, RPL22, MTHFD1L, E2F3, MACROH2A1, EPB41L4A, MPO, LYRM4, CTSV, NR4A1, FAH, MINDY2, STAG3, TIMMDC1, ZDHHC14, SYCE2, FRMD3, ITPRIPL2, TP53I13, FBXO33, ABCA1, APAF1, TPMT, SOSTDC1, SBNO1, C1orf21, CXADR, SLC25A4, STK33, PSIP1, CXCL2, SEMG1, MYPN, ATP11B, OVGP1, CFL1, CD36, HSF5, DAB1, KIF13B, INSIG1, PLEKHA1, ELK3, TMF1, IL10, BLVRA, BHLHE40, RASGEF1C, NDE1, ANO10, TDRD7, APBA3, SORL1, AASDHPPT, GSAP, SH3KBP1, FOXO1, CPA4, F2RL2, FKBP11, CHD1, SEMA4B, FGD3, ADCY6, ANKRD28, CSMD2, NAP1L4, NPTX2, DNAJA4, SNAP91, ZNF672, RBM38, INTS12, ALKBH4, CD70, GIGYF2, CDC6, OPTN, DYNLL1, EPB41, NIBAN1, MOB3B, B3GNT5, RAD51B, IFIT1, PRAME, ARL6, BABAM2, ZNF764, MFHAS1, FAM199X, TEX9, FCGBP, F8A1, PSME1, KIAA0232, C19orf18, SLC66A1, REEP5, GSK3B, SLC27A1, MRPL1, VGLL4, SQSTM1, ZNF101, PIK3R5, ATAD3A, GNGT2, GBP7, SP140L, ATMIN, COX6A2, SLC35D1, NUF2, ACOD1, MOSMO, INA, ATOX1, IRAK3, EZH2, MARCKS, NUP133, RBBP8, SCARB1, PPP6R2, BACE1, DYNLRB1, ACER2, LTA4H, SMAD1, MYL3, KIF4A, TRIP11, GRK3, XPO6, TMEM158, GPLD1, SNX9, CDH19, TAS2R9, DEXI, MED13L, HAT1, VWA8, CCND3, NR1H3, ATP13A5, ELOVL7, DAP, JMY, GEMIN6, TRIM56, POU2F2, PSAP, SLC4A9, PBX3, SLC31A1, CCPG1, ZC3HAV1, ZMYM5, CTSL, UIMC1, PLIN3, CRTAP, CCNI, MKRN1, ZBTB2, HIVEP1, WNT10B, MT2A, TTYH2, RIOX2, POFUT2, CLEC4M, RAB34, HSD17B2, CHRNA1, ABTB3, RIMS3, SCN3B, DEFB125, PLAGL1, SH3RF1, VTI1A, ITGAL, FAIM, ZW10, AGBL5, SSX2IP, MYG1, RNASEH2A, IGSF1, PSMD14, MAZ, MICU2, ENO2, URI1, LIMD1, OAS1, PIP4K2A, HTR2C, SLC3A2, NR2E3, MYADM, SIPA1, PNMA1, MCM2, RPH3AL, FOCAD, ATP6V0A2, CSTA, SOS2, ULK2, RNF167, CLK3, GMPS, KCTD13, CEPT1, MYO1E, POLDIP3, NXF1, CNOT4, CASS4, PON3, TOX3, CDC25B, LIMD2, CHPF, SLC34A1, CHST1, PARP9, SLC29A4, LTA, MED20, USP40, WDR13, NDST3, MIDEAS, HECTD2, ANKRD34A, PTGS2, FAF2, NIPAL1, TRIM14, SLC38A10, CHCHD10, HIRA
Column: 41467_2021_22975_MOESM7_ESM.xlsx-4_Genesets_used-Unnamed_109
Caption: the core eTreg cell genes, including BATF, CCND2, CCR8, TNFRSF18, and VDR, (Supplementary Data **4**)  Supplementary Data 4

Genes (315): VEZF1, HSP90B1, WSB1, TXN2, ITIH5, DAPP1, OR1G1, LOXL3, HES5, HACL2, SERPINB10, UBASH3B, SDC4, TMEM38B, ASB16, TBC1D1, USP50, RLF, ADAM28, OR2H1, IGFBP2, IL4R, DRC4, NRF1, EPX, SMAP2, CDCP1, TUBB2B, NAP1L1, GLI3, SRP72, MFF, DOCK11, CASP1, PELO, EPB41L4B, VWA8, TRIP13, CNR2, HADHB, EBI3, MYOT, SLC16A6, CTSS, PCMTD2, CSTA, LARP4, SLC25A12, PBDC1, TUBB4B, CRTAM, WFS1, SMPDL3A, MED22, IL18RAP, KRT36, WDR53, CTPS1, ZBTB7B, HLA-A, ZCCHC24, FGF13, PLCB2, EDARADD, MAP2K1, ANKRD13D, ADAM12, ZFAND3, POMGNT2, RPL29, SLA2, NTMT1, ARHGEF3, CHRM5, CNPY1, POLR1D, PDIA5, GMFB, HPCAL1, TRAPPC1, ICAM1, ARHGEF10, NAAA, SMC2, CD69, DUSP10, H2AX, GTF2H2, CCL1, ERI1, DTX4, EXOC8, SQLE, CHAC1, CLPB, TM7SF2, GNAQ, CXorf49B, PTN, TAF3, AP3M1, PHOX2B, TSKU, MYO10, GRIA3, ZNF229, SURF2, CHMP2A, DUS3L, CHRNA2, IL10RA, GALNT16, TEX38, ETV3, IMMT, HSP90AA1, NIBAN2, SERPINA9, LGALS1, FAM89B, GMPS, RCAN1, TNFRSF14, HLA-C, RPL3, KLHL6, PCM1, PRL, MYRIP, CCDC141, CDK19, UBAC2, TRAF3, ANKRD52, CCDC88C, FCGR2A, SNAI3, POLK, SH3BGRL2, GLIS2, ALDH18A1, EPPK1, TET1, RSRP1, MAN1C1, CENPA, RDX, MAPK8IP2, MAP3K7, DGAT1, SSBP2, NAV2, RNASE6, SCGN, UBXN11, SLAMF6, CENPM, DEPDC1B, NUDT11, CA13, ZRANB1, NRIP3, DUSP9, PGS1, UBL3, EIF5, RAD51AP1, NMI, CCDC39, NFIL3, BIN3, ATP4A, TRIM47, METTL27, MTMR3, ADH1C, JARID2, SLMAP, RPL23, CMAS, PLCL1, EGR2, HPX, SMPD4, TDRD3, PHACTR2, SMTN, DNAJC15, SLC4A2, INTS1, SMKR1, LRRC61, CEP70, PLEKHA8, RPS27L, CUBN, TMX1, SMOX, RCOR2, CACNA1C, ME1, PTPRJ, RDH12, PSME1, EIF2B1, YJU2B, SDS, RPP25L, CASK, PCNX3, ARHGAP39, GTF3C6, SPRY1, CD96, SUN1, RBFA, RNF126, EEF1AKMT2, DAZAP2, SGCB, TRIB1, ZNF345, FXN, SYF2, IL1B, CHCHD10, ITGA2, MED11, FOSB, LONP1, NUP210L, KAT2B, ITGA6, BCAS4, EPHX2, LEPROTL1, FBXO34, PREPL, TAPT1, DDX52, PTPRCAP, GPM6B, GMPPB, CCNT2, SVOP, TRAPPC6B, MAPK8, INPP5B, EED, ST7, MTUS1, NCKAP5, MZT2B, VPS39, ETNK1, TM2D2, RIOX2, NT5E, CRIP2, WDR91, ATAD2, SLC9A8, UBE2S, TPP1, FASTKD4, LAPTM4B, MRTFB, GLIPR1, SPATS2L, DCAF16, ZNF146, HAUS8, CA5B, ACSL5, CLPTM1, MED13L, ZAP70, BCL2L14, C1orf54, KCTD12, NACC2, VWA5A, SLC27A3, MYH11, PTPRA, RASSF2, UFM1, CCT5, COX7A2, ACSL1, PCLAF, TNFRSF1B, CRYBG2, SLC45A3, HRC, DKKL1, FOS, VPS13B, GPR155, SLC4A8, SUSD3, CLCN3, SNX7, SYN2, PRICKLE3, SCIN, WIPI2, TOP2B, IFT80, BCL3, CDIPT, SDR39U1, PNPT1, ETS1, IL33R
Column: 41467_2021_22975_MOESM7_ESM.xlsx-4_Genesets_used-Unnamed_110
Caption: the core eTreg cell genes, including BATF, CCND2, CCR8, TNFRSF18, and VDR, (Supplementary Data **4**)  Supplementary Data 4

Genes (301): AGFG1, LRRC8D, ESF1, UBL5, SSRP1, ALMS1, B4GALT6, MYB, SUPT6H, TOE1, SESN3, RND3, HSP90AA1, AHSA1, SP140, SETX, ATP5PF, CXCR3, VAMP8, TMEM18, CAGE1, LGALS9B, SLFNL1, MIS18BP1, HILPDA, CCT6B, SLC4A9, TEC, SLC45A1, WDR46, C19orf33, TRAF1, ANAPC13, TIMM13, C16orf86, PPAN, ATP2B1, GGT5, HMGCR, PLPP1, GLIPR1L2, MRI1, SPART, CCNE1, CNTFR, NDC80, ATP1B1, CIAO2A, PPM1L, CHRNA4, MSH3, CRCP, NET1, CFAP91, MS4A3, DCUN1D3, GP9, WDCP, TSPAN12, F2RL1, LFNG, CIT, C9orf40, ADAMTSL3, TMEM170B, CUBN, GCLM, PAX9, MTMR2, PRKAB2, PIK3C2A, STAB2, HMGN3, TMBIM1, FAM124A, GPN1, CMTM5, TIGD2, CTDSP2, MOXD1, HEG1, NCLN, WNT10B, SP110, RUFY2, OGDH, TM9SF1, TRIP13, PNPLA2, ACVR2A, CHRNA1, MCRIP2, GMPS, SIGMAR1, CCDC62, CASP7, GBP4, DNASE2, CENPF, NFAT5, NAA38, ZFP69B, POLD1, ATG2A, IKZF3, ATP1A2, TMEM70, SLC22A4, CD68, OVGP1, PRKAR1A, CNBD1, KLHDC1, RGS1, NUSAP1, DDR1, TMF1, FOXE3, STK31, OGA, ARMC10, CCN2, ARHGAP17, PARP8, POLR2M, NBPF4, LTB4R, COMMD10, ERGIC1, ANKRD40, SPATC1, PTPRF, CAMK2G, LRP10, MAP4, GYG2, EFCAB6, DDX17, SLC25A28, NSD2, RNF220, EHBP1L1, SPECC1, CHST11, KMO, RAPGEF4, TPM2, IL16, PTRH2, PLA2G4A, TMEM120B, NHP2, SULT1B1, NMI, GNL3, BANK1, PRKCA, DBNDD2, ELF1, CHCHD4, PRXL2A, TMEM131, NUDT7, ATP11C, BMAL2, TSPO, SLC22A2, MAMDC2, ZWINT, FOXRED1, BATF, TFRC, MTMR9, KIF11, RIOK3, DPH6, SACK1D, KIF5C, DLK2, NOB1, ZNF287, NBEA, ORAI3, CDA, STIM2, ENO3, TNRC6C, GUCD1, RAMAC, CD22, DYSF, GSTT1, SERPINI1, PTGER2, MGAT5, CDK1, BBOF1, MAP2K2, TMC3, GOLM1, EPB41L4A, GTSF1L, ZNF229, RORA, B3GAT1, ARHGDIG, ARL2, SEH1L, LCN8, NCKIPSD, METRNL, ANGPTL7, NRP1, SRPX2, CYTIP, SRD5A2, TMEM38B, TSC22D3, CSF3R, TRIM22, RPL23A, CNGA1, COPS5, ABCA5, MRPL35, SH3BGRL, CHAC2, DYNLL2, KCNG2, TSPAN5, FYN, ARL6IP5, CCDC175, CCDC125, PYGM, DHH, GCH1, BCDIN3D, PLA2G4F, KCNMB4, CD99, CPNE7, MYO1E, PENK, RAB20, USP37, SMARCA2, HNRNPLL, DPP10, LPIN2, MRC1, DNMBP, GAS2, DYNLT5, LGALS1, RANBP1, UBXN2A, SEPTIN3, MBD6, NCAPH, S100A9, IL13RA1, MRPL34, ENC1, ING1, GPR19, HSPD1, KLF7, CXCL14, CD81, RAB2A, TRAF3IP2, PTGES3, MRPL54, CISD1, LDHA, MDGA1, HAL, LMAN2L, PPP2R2D, HERC5, LUC7L3, ACSL4, CRADD, HMOX1, NLRP6, FBXO17, PBLD, SUPT4H1, NRROS, GAS7, CGAS, SEMA4A, P2RX7, CCN1, IFITM3, NAMPT, MYL12B, LHX2, BCL6, PRR13
Column: 41467_2021_22975_MOESM7_ESM.xlsx-4_Genesets_used-Unnamed_111
Caption: the core eTreg cell genes, including BATF, CCND2, CCR8, TNFRSF18, and VDR, (Supplementary Data **4**)  Supplementary Data 4

Paper: PMC8113485 (part 10 of 23)
